Paper: PMC8924366 (part 1 of 3)
Source: Rummagene, which extracts columns of genes from supplementary tables. Genes are given as human symbols even where the study used another organism, and not in the table's order.

Column: Table_4.xlsx-ACC-GeneSymbol
Caption: which were significantly enriched in immune and metabolism-related signaling pathways (Supplementary Figure S1E and **Supplementary Table S4**)  Click here for additional data file
Genes (990): VPS13C, UBA52, NDUFB8, RPS28, TIMM13, NUP133, DOCK9, TRAPPC2B, SEC24C, ADAR, EID2, ZNHIT1, DDR2, SPIRE1, MED17, TANC1, ZNF579, CCR4, PSMB1, PRR22, ZYG11B, ATP5ME, SELL, ROMO1, PSME2, RIPOR3, PNKP, SLTM, SPIDR, CYB5R4, TAF1A, NCK1, RAB3D, PTMS, TIMM23, BEND5, CEP350, RPL19, MORN2, VGLL4, MTM1, PYM1, USP35, NPAT, WDR47, TBCA, MFSD1, ETFRF1, SPG11, HMGN3, PCDHAC2, THBS1, UNG, CCNB1IP1, RPS11, RPL12, ZNF581, DEK, SURF2, RAPGEF5, CAPZA2, VNN2, AUP1, AIP, NCLN, SMG6, UBL5, HNRNPA1L3, RASAL2, MED27, MFAP3, PRMT1, CLASRP, MAGOH, CHMP2A, ETS2, PSMB7, SHE, LIMA1, RPL35, FNDC3B, LCP1, AKAP8L, USP25, SPATA20, ARHGAP30, TRMT112, TRPT1, RTRAF, PGP, GTF2H5, LCMT1, CFH, GIT2, CRYBG3, EXOSC4, ZNF444, RO60, RPL18A, TGFBR2, WASHC3, EDF1, CD28, DYRK1B, SMIM7, METTL4, DDX56, UBR4, PDCD1LG2, YJU2, GXYLT2, SPEN, AP2S1, STS, TNPO2, CDC37, NR1D1, LPCAT3, RPS9, PLSCR1, CHST15, ELOF1, SUPT5H, STARD8, WDR81, SCYL3, NFKB1, ATF6, PFDN6, LSM14A, DST, COPE, GLUL, NDUFB7, C19orf53, LSM7, FAM174C, ABCB7, CD320, ILK, RCSD1, NCOA3, NT5E, C18orf21, PQBP1, ENOX2, TBC1D2B, RBBP5, MCM3AP, CAV1, ARHGEF17, BLTP3A, NDUFC1, RNF111, PTPRM, CCDC28B, SMCR8, NOTCH1, NDUFA12, METTL26, PEAR1, SGTA, DNMT3A, RPL36AL, SMIM26, ICAM3, TIMM50, CHM, HNRNPC, ZNF814, LYST, SLC25A39, EMC10, PEX16, SERTAD3, PSMB3, SNRPB, BECN1, TPR, PIK3CG, TMBIM1, ZNF580, GTF2I, ATXN1L, PHF1, ARL4C, MEF2A, RPL13A, ARPC3, NARF, CLPP, HSPBP1, RACK1, SNRNP25, RPL28, PIGB, SP3, UTP25, XAB2, COX5B, SUMO2, IRF8, SIRT2, C19orf81, ZNF513, DDX49, PCBP2, TEX53, HNRNPL, TMEM258, ZNF267, RPS14, MPPE1, MED25, MBOAT4, TPST1, MYOF, RPL18, NAA38, GFER, PPP4C, PDCD5, MRFAP1L1, EN1, TNFSF13, RNF185, TRA2A, TAF6, OAZ1, CCND2, IL7, RPP21, PRDX2, NACA, MLKL, TMEM259, RAB8B, MIF, PFDN5, MRPL43, COX7A2, TCN2, NID1, SVIL, TRMT1L, HUWE1, RAB29, CNDP2, NDUFS5, PEBP1, OCIAD1, RIGI, PIK3CB, PAFAH1B3, LENG1, FZR1, PTOV1, NIBAN1, PRRC2C, RBM42, HNRNPA1, UBQLN4, ATP2A2, BCL11A, TGOLN2, CAPN2, GADD45GIP1, SDAD1, ERF, ZNF281, NAT9, SCAPER, SARS2, PAG1, PSMG2, RAD9A, UTP14C, DMAP1, FILIP1L, ATP6V1F, TBCB, FOXN2, SSNA1, CRTC1, ANAPC11, HEPH, RAD23A, FMC1, MBTPS2, SLC7A6OS, ELOB, RPS6, SLC43A3, RPS5, POLR1B, CLNS1A, PARP4, ENPEP, CNPY2, PRAF2, POLH, PPP2R1A, TMEM131, GTF3C5, JUND, MYG1, COQ4, METTL13, LAMC1, ZBED6, GIPC1, SLC12A6, CXCL12, PRKDC, IL13RA1, MANBA, ZNF710, FKBP2, RNF126, CHMP3, EGFLAM, SRGAP2, DYRK4, RPAP1, RPL7A, SNRNP70, GRK5, FUZ, MTRES1, CLDND2, BTF3, USE1, PRP4K, PIAS1, MRPL52, FKBP3, DARS2, UBASH3B, BABAM1, PIK3C2B, GSK3A, CHTF8, PIK3R4, TM7SF3, JAGN1, KCTD18, HSPA8, PIP4K2A, RPS24, SPPL2A, NOPCHAP1, GLMP, NOSIP, HMGN4, DHX9, URB2, USF2, TUBGCP4, NCOA7, TRIM28, PIH1D1, EEF2KMT, SMG1, PSMC4, RECQL, TTC4, ASAP2, MMP19, MRPS26, MTMR12, LUC7L, DENND4C, PDE4DIP, CLIC4, GON4L, TUBA1B, TLR4, ATP5F1C, XYLB, GNAS, ERP44, POM121, CFLAR, DPP7, HNRNPD, LIN37, NAA80, NUDT16L1, THBD, CARD19, EXOSC5, TRIR, NOMO2, ECH1, NRIP1, CWC15, ARL2BP, TRAPPC8, TMEM147, DTX3L, JRKL, RPS25, MOSPD2, NAT14, MRPS15, TRIM38, ORMDL3, FKBP8, SLC37A2, TLCD3B, GPATCH4, COX6A1, KIF2A, CCNE1, MRPS2, IFI16, CLDN6, CALD1, ZW10, BATF2, DHPS, CREB1, MR1, TXNDC5, ARHGAP42, GNL2, NDUFB1, ATP11A, DIXDC1, TRAPPC10, RPL34, ACTMAP, RPL15, TIMP3, GIMAP5, VPS26C, MYL5, SFT2D2, ATP11B, TAF5L, PIERCE1, ZNF592, APOL6, SMG9, DISC1, P2RY11, COX8A, FBXL14, SH3TC1, NME1, MBD3, PI4KA, SLC12A5, MANEAL, RPS15, CALU, CKS2, SNPH, QTRT1, EPB41, UBXN1, NDUFA11, CDC42EP4, POP4, ANKFY1, SPTBN1, GARIN5A, SGF29, DPY30, ASXL2, RBMX, PGM2, PARP9, PET100, MORN5, SEC61B, DOP1B, GAPDH, VPS50, APOL4, IRAK2, SCAF11, ACAP2, MALL, DCAF15, NUP153, DMXL2, RANBP3, PHPT1, EIF5A, ZBTB41, IRF2BP1, APIP, NOL7, ELF4, OXA1L, SCAF1, MLF2, CNOT1, NRP2, RAB11B, SH2B3, SNRPF, RNF5, IRAG1, FBXO28, PRDM1, ROCK1, TUBB4A, MT-CO3, NICOL1, CHSY3, OST4, R3HDM4, WDR44, AKAP13, MANEA, PLPP3, IFT43, CCNYL1, PDCD2L, GCAT, RAB43, FRRS1, USP31, STEAP4, USP37, ZNRD2, SMG7, CNTLN, MRPL54, FUS, GPD2, PDIA6, ECI1, GCC2, OPN1SW, YAP1, ITGB1, DBP, UQCRQ, PA2G4, TCEA2, ZNF428, ALKBH2, REXO1, MAT2A, DRAP1, ABL2, EIF1, UQCR11, ATP5MK, TMA7, ZMYND19, IMPA2, RNASEL, KLHL20, NANS, THYN1, CCDC124, SNRPA, EIF3G, SF3A1, VAX2, TFPT, MICALL1, NCOR1, CLPTM1, FAM32A, ADPRH, CNFN, ERAP1, INTS2, TBC1D17, LTBP2, NCKAP1, CDC42BPA, SUN2, IQGAP1, HAUS5, FCHO2, UBXN6, IFNAR2, ICAM1, MED26, ELF1, CSF2RB, NFATC3, ZNF266, UPF2, PCSK7, MRPL58, SMIM10L1, TLE5, XRCC1, DCXR, IRS1, EMP1, ETS1, NDUFS7, FIZ1, RPS2, PRADC1, TGM2, MRPL41, PDRG1, LIMK2, SELENOK, RPS16, CCDC59, HPS3, C15orf62, KIF22, DHRS7B, RPL13, SEC24D, SS18L1, SPPL2B, RPL14, RAB26, PHB2, RAB3A, NR2C2AP, CDC34, RHBDF2, TMEM160, SWSAP1, HSPG2, RHBDD2, GTF2F1, PPAN, WARS1, FOXO3B, STRN, ANO6, PLIN2, DERL2, BACH1, NOP53, ZC3H12C, MTERF2, FAM222A, SHPRH, MRPL22, SPOPL, ATP5PD, SBK1, AHNAK, PTRHD1, RPL23, ZNF682, IZUMO4, TAP1, FLYWCH2, ZNF770, ZNF865, TPRKB, VSIR, BCL9L, UQCC5, NEK7, HMG20B, DGUOK, PEAK1, PIK3CA, GORAB, NFE2L2, CDK9, LLGL1, CHTF18, ZFP64, CRYZL2P-SEC16B, RPL29, INO80B, DDX59, RNF7, EPM2AIP1, NOMO3, HSD11B1L, ADAM17, AAMDC, ASF1A, PRPF31, DNAJC13, KLHL2, DYNLRB1, ADGRF5, NFIC, HOXA6, AIDA, GNPNAT1, MAMSTR, SUMF2, TANGO6, OXLD1, RABGGTA, STARD5, TMEM175, TMEM74B, NDUFV2, RABAC1, STRN4, MACROH2A2, SWAP70, NOC4L, RPS19, MPV17L2, RPL32, OTUB1, ATXN7L2, SYT11, SELENON, PAK4, SRGAP2B, RAB23, CD93, NPRL2, THAP7, PTPN12, WDR18, ZNF224, ZNF784, STX10, MRPL50, FBL, SLC39A3, NT5C2, RPL38, ETV2, MRPL12, ATP5MJ, UEVLD, SHTN1, ALKBH7, DRC11, GLA, PAF1, COL12A1, NR2C1, PRKACA, MKLN1, CYFIP1, MTRFR, SFSWAP, ZNF121, KXD1, ZNF414, SCAND1, SNX27, ADAMTS2, NEDD4, ADGRL1, B3GALT9, RNF25, CTXN1, SRRD, RNASEH2C, ATP13A1, PPP1R12B, POLR2I, ALG12, MRPL51, WDR83OS, CPLANE2, MRPL27, HEATR1, NDUFS8, RPL24, HYOU1, RPL37, KDELR1, UBE2M, WDR13, NACC1, MVB12A, EFL1, SNRPD2, TP53BP2, TUBA1C, GNL3L, PPP2R5A, ATP5F1D, ZNF787, IKBKG, GCC1, MED14, SLC17A5, PARP14, TFIP11, RPL36, RCAN1, ABLIM3, CAB39, LIN7B, CNNM4, NAA60, NDUFA2, PYGL, FAM162A, ZNF768, C19orf47, SDE2, DDA1, ELAVL1, CIRBP, COX4I1, ATOH7, FOXD3, ACYP2, GTF2H2C, PMM2, MAML2, LMTK2, MRPL21, IPO11, SNRNP35, ZSCAN1, FRMD4B, IDH3A, PIN4, TECR, U2AF1L4, DLG4, MAP2K7, INO80, MRFAP1, PRR36, RPL9, OSMR, TIMM8B, ZNF366, HNRNPDL, IL2RB, PABPN1, MAN1A2, MYCBP2, PSENEN, ATP6V1G1, SAFB2, REX1BD, RFFL, STAG1, SELENOM, MED29, HRAS, PYURF, TMEM218, RPL6, NDUFA3, CEP19, EFHD2, PLEKHM3, ZACN, TMEM223, RPS26, SDHAF1, KIAA1614, RBM48, RBIS, RFXANK, SLC9D1, GBA1, CHCHD1, NDUFA8, NUBP2, MRPL57, TIMM44, RELL1, FKBP9, ATP5IF1, BCL2L11, HIGD2A, RNASEH2A, CSNK2B, SMCHD1, HDGFL2, ANKRD61, RC3H1, NDUFC2, POGK, ADCY7, CEPT1, AURKAIP1, VAMP4, SLIRP, TEX264, FBXO45, IL4R, RAB4B, NR1H2, SLFN11, PMS2, CD163, FDX2, NTNG2, DHRS7, UGDH, REL, NDUFA7, ARMC6, WDR83, TCF12, SCRN2, TMED5, COA8, MRPL34, SSBP4, BORCS8, ATP5MC2, TRIM69, ACBD3, KDM6A, IRAK1, CAMLG, CSNK1A1, C1orf198, PEX1, TGFBRAP1, KDM1B, RAB27A, TICAM2, UCK1, MICOS13, ADAM9, PCGF2, AKAP9, RUVBL2, SH3PXD2B, TMEM222, PDCD10, UBE2N, PLD3, YJU2B, ABCF3, CSTF2, SF3A2, COX6B1, ZNF619, ZNF358, ITGA4, WASHC5, C19orf25, ST8SIA5, BAD, E4F1, TRAPPC1, KIF13A, RNF19B, MRPL32, ADAMTSL3, EDEM3, IARS2, SLC25A40, ITGB7, SURF6, NPC2, SLC25A24, BANF1, TPM1, WDFY1, APOL3, NDUFA13, ARRB1, ZNF875, IMMP1L, HMG20A, HAUS2, C19orf73, STK10, ARL6IP4, LRCH1, FAU, ANGPT1, ZNF446, MDH1, GOLIM4, PCDHGC3, ERH, SPAG7, ATP5MG, CD38, LPP, SMAD1, SIRT6, TRMT1, MAP2K2, RIN2, RNF169, FCMR, EID2B

Column: Table_4.xlsx-CHOL-GeneSymbol
Caption: which were significantly enriched in immune and metabolism-related signaling pathways (Supplementary Figure S1E and **Supplementary Table S4**)  Click here for additional data file
Genes (131): CDIPT, LY96, TSTD1, LILRA6, RAB42, ZEB2, GRK3, ROBO1, RASGRP4, SIGLEC9, PTPRC, AQP7, SLC1A3, ETFA, TM6SF1, CD4, SVIL, CD163, C3AR1, BTBD19, CLIP3, TIPE3, SIRPB2, GNA12, FCN1, MILR1, PIK3R5, STX11, WWC3, TLR7, PIK3CG, HTRA4, MS4A7, PRDX2, CD33, DOCK11, LILRB2, CDK10, ACTR3, SIGLEC7, DSE, DOCK10, ADGRE2, TMEM52B, HK3, DISC1, MPEG1, LAIR1, TSHZ3, RAB40C, LILRB4, CYBB, FAM47E, TLR8, LILRA1, IDS, ELK3, FBXL7, EVI2A, NEXN, PLXNC1, CSF1R, IFI16, RECQL, RAB31, KLF12, CENPV, RALGPS1, SIGLEC1, CLEC7A, MRAS, CD86, ITGAX, MS4A4A, HAGH, ZEB1, BSPRY, ITGA4, GIT2, CD53, CCL2, MS4A4E, GNB4, GAL3ST4, NAP1L3, FGR, KCTD12, CD300C, SH2B3, TLR4, MNDA, FYB1, RNF208, AOAH, MSR1, PPP1R16A, MISP3, CAMSAP3, GPNMB, NFAM1, GRTP1, RGS18, KDF1, SSPN, COL8A2, CD84, STK17A, FGL2, SLA, ITGB2, SLC37A2, TRAF3, FPR3, MSN, CPED1, ARHGEF6, FRAT2, THEMIS2, SLC8A1, HDHD3, LRRC25, ZDHHC6, SAMSN1, CCR1, LYN, WIPF1, HCK, CASS4, UBLCP1, NDUFC1, NIBAN1

Column: Table_4.xlsx-LAML-GeneSymbol
Caption: which were significantly enriched in immune and metabolism-related signaling pathways (Supplementary Figure S1E and **Supplementary Table S4**)  Click here for additional data file
Genes (2114): EXOC8, CLHC1, OCRL, PRKAG2, ASAH1, TBC1D14, PIK3AP1, FOXO6, GIMAP8, AGBL5, PIK3IP1, CCR5, ACTR3, CENPV, KCNJ14, CPEB4, KMT5C, NUP35, SPRN, MICAL1, SYTL3, RPAIN, BBS1, CR1, ARHGEF16, ORAI3, CNDP2, SCIMP, OSTF1, RAPGEF1, PIK3CD, TRMT11, ARHGAP31, TASP1, LPCAT1, HMOX1, CEACAM19, PIK3R2, PDE4B, GRWD1, CALM1, GCH1, TMEM232, DNAJC19, DENND5B, GPR84, OCIAD2, QTRT1, ZBED3, ARAP2, LDLR, C19orf44, TLR6, MTMR3, NRBP2, CTSZ, GNGT2, APOL6, PLA2G4A, MORN2, ZNF43, ADAM9, LGALS3, AGO4, TUBGCP3, ZNF665, TRMT61B, OSTM1, STKLD1, CLCN3, TMEM167B, SH3BP5, NFKB1, ZNF254, ZNF747, NR2C2AP, EPHB2, NPC1, CASTOR2, PUDP, LCP1, SLC12A9, C6orf132, IL6R, CD101, ENDOV, TREM1, SRGAP3, MSANTD3, CEP85L, NPIPB9, SPPL2A, TMED7-TICAM2, ZNF20, DYNC1H1, DBNL, NRGN, ATRN, COG4, SNORC, PADI2, PRR22, HLA-DQB1, MYO7A, FXN, PRKACA, VCPIP1, PACRGL, MAP3K14, ITGAM, ABHD5, KLF4, MTM1, MS4A7, SETD7, MAP3K2, ZNF324B, SLC30A1, EIF4E, ZNF771, SERPINA1, CLEC12A, ALOX5AP, SIGLEC1, NSD1, RPL22, GLUD2, KIF1C, KMO, DOLPP1, ORMDL3, SP100, PARP4, B9D2, GPT2, VSIG2, MAMSTR, GLT1D1, KLHL23, CCDC171, MSR1, TOLLIP, HIF1A, DNAH10, SEC23A, SH3TC1, DCAF16, BBS5, LILRB3, OSBPL8, TMEM269, CDH24, SLC25A26, CPPED1, TNKS2, CD163, NFAM1, TLN1, PKIG, SLC6A12, EGLN1, COPB2, TRIM73, TUBA4A, MPEG1, ENTR1, SH3YL1, PARP9, MRPL2, TDP2, CDKN1A, CCER2, MAPK7, NID1, SCGB2B2, CLBA1, CDH23, ANKRD46, SOCS7, PTK2, NUDT16, FOSL2, CLEC7A, USP25, CD180, CFP, PHTF2, ASAP1, RELL2, PLEKHO2, TAGLN, SLA, PRR15, MTMR14, SMAD9, SMIM14, C12orf43, KCNE3, TEX9, AP4E1, IQGAP1, CFAP298, ADAP1, SLC24A4, CD74, NIPSNAP1, HIGD1A, SCNN1D, SAMHD1, RAB6A, CTBP2, BLOC1S2, EHMT2, CD302, KIF9, BCL2, RAB40B, PRLR, HLA-DRB1, NDUFAF8, CIITA, HSPBP1, NCF2, ZC3H8, THBS1, MEAK7, SLC25A42, ZNF219, TRIM3, GAMT, AKR7L, SV2C, HAPSTR1, C1orf146, KCNQ1, FOLR1, POLK, TLR2, ZNF114, RIC1, PPM1M, ELP6, FUZ, GNS, HP, ANKRD44, RAB3GAP1, CFAP68, GLIPR1, NMRK2, RBPJ, UBE3D, RIPOR1, TGIF2-RAB5IF, HLA-E, SOS2, TMEM225B, TBK1, IL27, SLC6A6, CSGALNACT2, PARP12, LILRB4, ABHD14A, MAPK1, MECR, ZNF25, PSD2, AGFG1, KYNU, HCLS1, MVP, MCAT, BTK, ALOX5, SRD5A1, JMJD6, TRIM26, PDCD2, RNF5, ARMC9, ME2, GSAP, FKBP5, ECHDC3, EVI2A, SYDE1, SLC2A6, SARS2, ZNF383, ITGAX, SORD, CUEDC1, CARD16, ZFP90, RABL2A, PDK4, VCF2, EXD2, SNTB2, IRF2BP1, SNRPE, SRGAP2B, ITGA7, B3GALNT1, ZMYM3, TUG1, TLR5, KBTBD8, SLC25A24, WDR26, CRYBB1, FGD2, BCLAF3, MPLKIP, KDM7A, RBL2, CXCL16, ZNF395, EOGT, ARHGAP30, COPB1, SQOR, CEP350, PGM2, TPD52L2, SFXN2, TNFSF12, ANKRD39, GLG1, DNAL4, A1BG, TTC27, ULK2, CD59, PLCB3, CACHD1, SAR1A, VCAN, PLCG2, UBA3, NHSL2, ADM5, TRAFD1, TCIRG1, IFT43, TFAP4, AHI1, ZBTB12, CYBB, DEGS1, S100A4, FCHSD1, CDYL2, ST14, SLC25A43, HDAC9, ZDHHC9, CERT1, FKBPL, ZFP36, ST3GAL5, MTSS1, ACOT9, ZNF497, ACTL6B, CREBL2, ZDHHC1, UBASH3B, TAOK1, ANKRD13B, GNB3, ANKRD36, LIMK2, NAPG, EPB41L2, IRF2, EMID1, TMEM67, TMPRSS13, RALGAPB, CENPS, CDK3, ANKRD27, SLC15A3, NPHP1, UPK1A, HTATIP2, RCN2, PAK1, ZNF318, FCN1, ASXL2, ATXN7L2, SLK, VPS35, CYP1B1, CEBPD, C19orf73, FBP1, EZR, TBC1D9, FGD4, PRELID3A, PREX1, C1QTNF9B, DBN1, RNASE6, DENND4A, HLA-DRA, IRAG1, MED14, SLC25A33, UQCC6, FUCA1, MYD88, ASGR2, CPM, DGKE, PYGL, SNN, PRR4, NME7, VAMP3, SBF2, EPOP, MSI2, SLC11A1, COX7A2L, VIPR1, RAB8B, CHST14, FBXL5, APH1B, ANKRD13A, BEST1, AFTPH, TMEM127, PWWP3A, RNF135, UBR2, R3HCC1L, CARD14, GPBAR1, RENBP, ABCB9, ZNF641, SMIM19, TFEB, TSPAN11, SDHAF1, PITPNC1, IRAK4, NOD2, SLA2, C15orf61, PEX26, PIAS1, LYZ, GOLGA5, TBC1D19, ZNF709, EEF1G, CCN5, MROH8, SLC26A11, MEF2C, SERINC1, ACY1, NR3C1, ZNF571, ZNF74, PLEKHM1, ZNF488, SLC4A1AP, EZH1, RNF14, BEND3, UBQLNL, MACROD1, SAMD9L, PSPN, AEBP1, ARCN1, SORT1, ZNF449, FAR1, PLXNB2, GYG1, MTX2, ITPRIP, RHOXF2, PTCD1, CD68, CYP51A1, DRAM2, SPG11, OR13C9, GNPDA1, PPP2R5C, FPR2, DPP10, TMEM178A, IGSF6, HS1BP3, MYO1F, FCGR2A, HSF2BP, HELZ, EVI5, TOMM5, HCK, EPM2A, VNN1, RNF141, SPIN2A, ANXA2, ATP6V1E1, STARD4, ADAP2, CBX8, ZNF648, DENND1A, TOB1, SLC27A5, TAFA3, KDM8, FOXQ1, CYP27A1, AHNAK, ANXA6, YARS2, NARS2, POMT2, LRRFIP1, TSG101, PLPP5, IL4R, SRGAP2, C9orf72, C1QA, NFKBIZ, ACVRL1, BOD1L1, JAML, AGTPBP1, FMO5, HIPK2, CIB3, SECTM1, NCOA2, TNFRSF1B, GGA2, KSR1, IMMP1L, PLAUR, HEXB, PLEKHB2, CYSLTR1, MAP3K5, CCR2, GPR65, ERP27, SPATS2L, TACC1, MALT1, FAM117A, PHACTR2, PPFIBP2, CIMAP1B, SP3, RIPK1, VAV2, FPGT, INO80C, SCPEP1, TARS3, ATP6V0D1, ARAP1, FUT2, EFCAB12, ELK3, IFIH1, SNCAIP, ERN1, PFKFB3, MTMR11, ARPC5, SYNE3, SIGLEC16, TGFBR2, ZNF8, PTTG2, PDE6B, PYROXD1, MIOS, SDR39U1, IDH3A, ZNF385C, EMILIN2, RNF13, RALB, ZNF461, LILRA2, PCMT1, DPH1, PABPN1, SGF29, TIFAB, DYRK1B, BIVM, KCNE1, MTHFD2L, BCL6, CD1D, ABI3, SIGLEC9, TBC1D1, CD300LF, FBXO36, MCEMP1, DAPP1, TNFSF15, CKAP4, SEC14L1, RHEBL1, SLC26A6, SERINC2, FARSA, ABCC3, AKR1B1, TIMM50, ARHGAP18, ARAP3, RHOQ, MBD2, LRRC8C, B4GALT1, CCDC120, QPCT, CREB5, PSTPIP1, PLEKHG4, C6orf89, PRDM11, HECA, TSPYL1, KCNMB1, C5AR1, DTX4, CSPP1, WASHC4, ZNF143, LFNG, ATP6AP2, NLE1, PXMP2, NANOS3, SIGLEC11, OR14L1, UHMK1, WASHC5, MARCO, PRRT3, SSBP3, GNA13, UPP1, NEK6, TIGAR, NPM2, TM9SF2, IFNGR2, TEP1, TRMT44, IGFBP6, TCF3, TLR4, CWF19L1, SGMS2, ARID1B, STAT1, DNAAF2, SIRAL1, RASL11B, TP53I11, MATK, TATDN3, TFAP2E, CTBS, ADPRH, NBPF12, EML4, TLR8, SPATA18, LIPA, RNF6, RNF166, ZFTA, GIMAP7, SYNJ1, EEIG2, DESI1, DFFA, ERBIN, ERICH6, MAP3K3, WWOX, LTA4H, CHP1, DHX29, NECTIN1, GLIPR2, PICALM, SELENOP, TCFL5, SMAP2, CEMIP2, ZNF324, ST8SIA4, ZFAND2B, CACNA2D3, FCGR2B, PPP1R3E, KCNJ6, PIH1D2, CCDC186, CRNKL1, SNX11, ACP3, SNX18, PLXNB1, CSF2RA, TSEN54, SLC67A1, NAGA, IRAK3, SLC71A2, PLEC, PIK3CG, MRPL57, CFAP97, FDX2, SHF, HCN3, SIGLEC7, CX3CR1, CEBPB, BCKDHB, HHIP, ITCH, FKBP7, VPS72, CCDC169, TYMP, GRK5, SMCHD1, CD86, DNAAF3, PRKCA, AP3B1, TBL1X, CBR1, TMEM182, UBAP2, NLRP12, MKS1, PABPC4L, PRR3, DNAL1, MTMR6, DYNLT4, P2RY13, SPOPL, MBNL1, SLC49A4, BMF, BST1, METRNL, GMDS, RP2, FGL2, CAB39, MTPN, OR51B6, KIF1B, SLC8A1, OSCAR, PDZD7, SERPINB9, JAZF1, CAPN3, TOM1, SLC38A1, PRKAR1B, ATF6, STK38L, SIPA1L1, CREB3L4, PRSS57, C2orf15, KIDINS220, USP9X, CUL2, WWP2, ARMH1, SLC15A4, MGAM, ENTPD1, FCAR, SLC17A5, UNC5A, SLCO4C1, LMAN2L, PFKFB2, GPAT3, ZNF875, JAK1, ZNF251, SLC66A3, FGR, ALDH5A1, PTPN18, SLC25A38, ATP6V1A, WFDC2, ZNF620, INTS6L, NAGK, APOA2, MZT2A, GTF2IRD2B, CDA, FAM168A, MFSD2A, MDFI, RXYLT1, FAM20C, DCLK2, NACC2, COQ4, ATP11A, ZNF837, RAB38, THEMIS2, HES7, RARA, XPNPEP1, SMIM24, LRRC43, IL17D, TPK1, ZCCHC24, CHST15, PRR14L, UBE4A, SNX2, ASIP, GAPVD1, CNIH4, SLC7A7, CLCC1, CYTH1, CD300A, KPTN, ADGRA3, BPI, EXTL2, CTSH, NDUFA7, IL10RB, SAMD4A, ADD3, FAM228A, EEF1AKMT1, NSUN2, ABCD3, VPS8, ZNF70, MLC1, ING4, RAB29, HHEX, BASP1, GAA, NKX3-1, CCDC69, ALKBH2, ARMH3, SEZ6L2, NDRG4, VDR, RXRA, VSIG4, TBC1D8, ATP11B, CMBL, BAG2, FEM1A, SEC23B, PTPRO, ADCY9, ANXA5, SLC25A17, FLOT1, CDC42EP3, PLA2G1B, PKIB, GLUD1, HORMAD1, MAFB, ACOX1, TGFBI, SLC46A2, ZNF71, CASP6, THBD, CCR1, ZNF575, DIPK2A, TAP2, TBC1D3E, HINT1, SLC35D2, RAP1A, COQ10A, PHF14, NCKAP1L, CLTC, LUC7L, SLC51A, GCSH, SOX7, C16orf90, KCNQ5, HIP1, LCP2, RABEPK, PARP14, OR52K2, AANAT, ZSCAN31, MX2, LRRK2, CLEC1A, NUAK2, UQCC2, C20orf96, PARP16, JAKMIP3, RBFOX3, INHA, CPEB3, FCGRT, KLF7, TMEM154, ZBED11, ATXN7L3B, ARL8B, MORC3, CACNB1, ILK, DYSF, TNNI3, MRC1, MEFV, IL12A, TMEM132A, FMR1, SOAT1, SLC16A6, OR52H1, MKRN1, AKNA, ACAT1, SGK1, HERC1, GRIK5, STK24, CD4, SCUBE3, ADARB1, AP5S1, HLA-DPA1, SYCE2, PHF11, KIAA0513, APLP2, KLHL12, SGTB, KDM2A, CDKL3, CREBBP, CORO1C, LILRA5, P3H3, GSR, RCBTB2, FPR1, TNFAIP2, STAT2, NPAS1, NHS, MYCL, MILR1, RAB11FIP1, MLX, AKAP10, RIT1, SHOC2, CDC42EP1, STPG2, SLC2A3, PPT1, PECAM1, CDK4, BNIP2, IRAG2, BTN2A2, GRK3, COA4, PLEKHF2, ST3GAL4, CDH2, YPEL2, CFAP418, HERC3, ROCK1, ALDH3A2, TUT7, COP1, KDSR, ZMYND15, NCF1, PLB1, TMEM63B, ITGB1, PRKAA1, HLA-DQA1, ARHGEF33, LTBP1, TSPAN31, CASP1, RPL35A, SPRED3, ELMO2, BCL7A, CTSB, DEF8, CTSL, NDRG2, ZFHX2, FOXF2, AP1G1, ADA2, KCNK6, RHOU, CCDC196, REEP5, TMEM120A, GPR141, SPTLC1, PCGF5, TPP1, HSD17B8, UBC, ERP44, HTR7, S100P, PDP2, VPS26C, CD300LB, AP2A2, RCAN1, MS4A4A, RNF144B, MKRN2OS, URI1, ANXA4, PELI1, JMJD1C, MTF1, GAS7, APOL3, TNS3, LYN, MSRB1, KIF27, PAPSS2, NIN, SGK2, EVI2B, C20orf203, DUT, FLNA, IL6ST, HACD4, ZNF593, FAM107B, PCDH9, KNOP1, CHRNG, ITGB2, METTL9, DNAAF4, DGAT2, UNC5CL, RAB23, FAM86B1, CARD6, BRI3, SNX27, FBXO6, SLC9A6, LAP3, FLG, CSGALNACT1, MEMO1, SLC35A5, MAP2K5, IL9R, F8, DHRS9, SIRPB1, WDFY1, CABLES1, RNF103-CHMP3, OGDH, FLVCR2, FAM111A, S100A12, TIPE2, IER3, DUSP6, GRK4, PTPRJ, SNX29, FOXC1, KIF26B, ARL6IP5, ZDHHC7, ZBTB7B, DPYD, NPIPB6, F5, METTL1, HACE1, PFKFB4, EP300, ATMIN, GCA, TXNIP, RTL10, CD300E, TRAPPC2B, EXOSC5, PTPRE, WDPCP, RNF20, IRAK1BP1, NUP50, GARIN5A, CRYBG1, SIGLEC14, TIMM29, EFR3A, AKAP13, DNAJC13, ZNF692, EXOSC6, KCTD7, HSPA6, MEX3A, MZF1, PSEN1, SULT1B1, TIMM9, ACAP2, COPA, PEA15, SIAE, CTSO, PEBP1, KYAT1, SMIM45, REL, MED19, GPCPD1, MPC2, ZNF566, DECR1, ITPR1, CSTPP1, INPP5F, KCTD20, ZNF696, UBE2D1, ERI3, HPS5, WDR7, PRDM4, CYRIA, GBP2, TLE4, SLCO3A1, H2AJ, BECN1, HLX, CAP1, NPTN, PMM1, NEDD9, CDK2, TUBE1, PDCD6IP, CEP295NL, SOD2, VPS54, TMEM38A, SETD6, TPMT, ZCCHC3, SCARA3, MAML2, RGS9BP, GASK1B, TEDC2, TSPYL4, SLC31A2, GIMAP2, SEL1L, POLR1C, HEATR5A, STX11, GIMAP6, INSL6, ZBTB38, IDH1, CCDC27, POSTN, TLR7, LIPN, HLA-DRB5, GPRIN1, EHD4, MSL3, LGALS2, ZZEF1, EXT1, ERLIN2, FXYD6, OR51I1, PROSER3, NRDC, RELT, WDFY2, CROCC2, SLC38A5, IGLL1, TNFRSF11B, DDX60L, TCEAL1, SRP54, SPINT1, VNN2, SERPINB10, TMSB15B, ZNF165, NAMPT, ZNF785, TTC29, FIG4, IL11, TRAPPC8, RHOH, LRP1, GBP3, MYH9, CCDC88C, CTNNA1, PRMT8, ZSCAN18, EAF1, CD55, PAG1, SESN1, KIAA0930, PRAF2, TNFSF10, PCTP, CAST, ACTR2, DPY19L2, IFI30, CLEC5A, ICAM1, ZNFX1, FKBP11, GPSM1, LILRA1, PCSK4, ADM, RAB39A, QPCTL, GPC2, RAB31, RCN3, OTULIN, CNPY2, HSH2D, NIBAN2, MLKL, C2CD2L, TRIM38, SLC39A9, FGFR4, CD48, GAL3ST4, PDCD2L, ABHD2, CLCN5, ZNF438, TMEM184C, PIK3R5, USP44, SIRT5, ARHGEF11, RIOK3, MIPEP, ACYP2, ADAM15, GCNT2, EIF4E2, UBL3, SRC, PHKG1, GLRX, CENPS-CORT, UBXN11, RHOBTB2, DPYSL2, LGALS8, RCCD1, GSN, SELENON, SLC39A3, PILRA, LRRC25, SERHL2, UNG, FCGR3A, NDFIP1, CD36, CLEC12B, PELP1, GPR12, DNAAF9, SAMSN1, CYTH2, MIS18A, C5, TDRD7, WNT5B, MYL6B, TSNAX, TNFRSF8, KLF11, PPP4R1, PSAP, FCGR1A, EDEM1, TENT4B, CCDC88A, SCMH1, RHBDD3, IP6K2, METAP1D, EXOC1, FNIP2, ZNF217, MICU1, FAM171A2, XPR1, HLA-DMA, VAMP7, TZMP1, MYBPH, NXT1, PLA2G12A, ANKRD23, COX11, VCL, TRMO, TNFSF8, OTULINL, IRX5, ZNF446, PTPRC, SGMS1, TPM3, XRCC4, CNTN1, NLRP3, RBM4B, SH3BP2, KDM1B, TUBA3E, SGPL1, APOBEC3A, MDFIC, NFYB, IL31RA, ITSN2, UCK2, ALG9, KLHL5, SH2B3, DOCK11, TFEC, CHMP3, STX12, UGCG, REPS2, GATA2, VSIR, ITGAL, IQCH, APOBR, CNEP1R1, AQR, DHRS11, USP7, TSFM, CSF1R, AP3M1, CAPN2, MRPL38, DNAJC3, WASF1, PPFIA4, CERS1, SLC14A1, MRPS28, SLC38A12, RIN1, PTER, MTRFR, RGS2, NT5M, PCDH10, DTX3L, TRPV2, SMAD3, CAMK2D, PRKRA, SNX30, ZNF75D, TSSK3, ATP6V1B2, PPFIA1, BLTP2, IL4I1, SAMD8, DPF1, ZNF467, TMEM167A, CCDC57, IFT22, GM2A, RIPOR2, GPR87, TIGD1, PFDN4, ZEB2, AKAP7, DGKD, TRIM25, NQO2, NLRC4, PJA2, ATG7, POLR2H, ANKRD54, PNPLA1, TMEM201, ZNF431, RFXAP, LPGAT1, ANTXR2, KCTD12, TPR, HSD11B1L, DOHH, TKTL2, EID2B, PLBD1, PAK4, FOXO1, RNF225, DCPH1, BCL2L11, MS4A6A, IQSEC1, DOCK8, ACBD5, APAF1, SNAP23, RGL1, GPRIN3, STK4, OAS1, BBOF1, ITGB1BP2, PLD2, SLC9A3, HAUS5, MOSPD2, SLC1A3, ACSL4, TM7SF2, BMAL1, BTAF1, MORN1, CFAP36, BICC1, FNDC8, RASSF3, SNX1, FCER1G, GDF11, FTO, CYLD, ZBTB43, MYOF, ADAMTS1, EFCAB6, DRC3, MNDA, ASB3, KIAA0040, CPQ, TMEM131L, IGF2R, ZNF48, AQP9, ZMPSTE24, PRRG2, DNAJC5, MEX3B, RASSF2, C9orf43, YIPF1, B3GALT4, SHROOM4, EFNA3, ARHGEF10L, SOHLH2, ZNF428, USP20, GCDH, SLC22A12, PANX1, HK3, STAM2, OAS2, PHETA2, CCIN, BTG2, SOX12, CHUK, CD81, ZNF493, SCN8A, REEP3, RPGRIP1L, LRRC1, PGD, IMMP2L, TMEM87B, MMAB, GOLGA1, MORN3, LIAT1, SRRM5, KPNA1, CILK1, MARF1, FCGR2C, SMYD5, PDE4D, FAM91A1, RAB25, S100A11, RECQL, VMA12, CRISPLD2, ZSWIM6, HYCC1, NAT14, ZNF579, CNOT1, IARS2, ATP6V0A1, PATZ1, POLD2, IL12RB1, SMU1, CBY1, UGT2B28, NCOA3, IKZF4, TADA2B, ARHGAP27, FLNB, ARHGAP24, IQCK, VMP1, TEX2, E2F5, NME1, DCP2, EPS8, SMIM17, SAMD9, ZNF738, MCTP1, CD300C, SLC31A1, HVCN1, ZFYVE16, NDUFAF6, SH3GL3, IL16, FIZ1, LY96, OR52D1, ZNF814, ANKRD16, MYLK2, TTLL5, PRR5, CXCR2, TOR1AIP1, ARHGAP26, ARPC1B, ENOX2, SCARB2, ACP4, IFIT2, S100A8, GLTP, ZSWIM4, LILRB2, TRIM74, STX2, ZNF584, BTBD10, WASHC2C, IKZF1, OXR1, CDC50A, VPS37C, CBX2, TLCD3A, CMKLR1, MYCN, TTYH2, NUCB2, ZNF385A, CLDN10, NPW, TMEM278, HSPBAP1, SPATA25, C12orf57, MTMR10, LILRB1, NRBF2, AHR, FEM1B, USP54, ABCD1, CFLAR, OR51Q1, CD93, PLCL2, IRF9, ZNF106, RBPJL, TLR1, TASL, LYST, ABHD13, DOK2, TSPAN14, APC, BIN2, DISC1, SPRYD4, GKAP1, UBQLN3, TTC13, RPGRIP1, EID2, SLC20A2, NEURL2, BNIP3, BMP1, ATL3, STRN, MYL12A, KCNC3, CCDC34, RASSF4, ACSL1, ZNF711, BCAT2, ITGB7, P3H4, CCDC138, CSTA, MCMBP, LRRC19, HOOK3, MICB, FAHD2B, ARHGAP12, CORT, AP1S2, DST, CD14, IFNGR1, SAT1, OGFRL1, ACSBG2, SP1, SOX4, TMEM140, COTL1, NLRP1, POR, LACTB, GANC, IL1RN, WSB2, FOLR2, TMEM144, DYNC2LI1, ZSWIM9, ANO6, TMEM71, MS4A14, PKM, MTMR12, ZNF366, CFAP53, TBC1D2, JAK2, DIAPH1, PXN, PADI4, MEGF9, TNRC6C, ZCCHC18, LMTK1, OSBPL11, SSH2, ATP6V1C1, KCNJ2, POLR1H, ZNF205, TMED5, AGTRAP, TRIB1, TRIP12, ENC1, IL13RA1, CAPZA1, ZNF506, ZNF559-ZNF177, CCDC93, SRGAP2C, FLG2, BDH1, LILRA6, IL17RA, SLC37A3, CASS4, FANK1, TSNAXIP1, ZNF699, SIRPA, KIF13B, OR2G3, MCU, NAALADL2, NCOA1, PHACTR4, FAM229B, DNAAF5, EHBP1L1, HK1, TRIP4, OTUD1, SEMA4A, SLC2A9, SULF2, RHBDF2, RBM47, DOK3, SINHCAF, VPS39, TESPA1, CHST12, POLR3G, B4GAT1, ZBTB34, TLDC2, DCTPP1, BOD1, CD200R1, BLVRA, DOK4, UNC119, ZNF574, SLC36A1, VTI1B, DNMT3A, NLRC5, BEND5, BACH1, QPRT, TBC1D32, FBXO46, HHAT, NFE2L2, USP4, RAVER2, GPD1L, GMFB, ZBTB32, TESK2, EBPL, SETX, LRRC23, CLIP1, CNFN, ZNF576, TMEM42, LRRC46, ACSL3, TANGO6, KIF13A, SPATA13, ZNF267, VCX2, IFNAR1, DHX8, GAR1, MS4A4E, CDC42SE1, RDH14, TRIM21, UCN, ROPN1B, SPAG9, WDR37, CTSS, TFDP2, DUS2, C5AR2, CLEC4E, UBTD1, LSM2, PJVK, SLC16A3, ZNF703, SETD3, SNX6, STS, KIF6, MESP1, CNNM3, ADA, UNK, MR1, SPTLC3, QNG1, RGS10, PPARD, NUFIP1, C1QTNF3, DUSP3, NUMB, HTRA2, FGF17, ZNF284, MICAL2, MPZL3, GIT2, CNKSR1, CBL, RIOX1, C6orf120, SHBG, RAF1, GNAI3, NIBAN1, STX7, MAP2K1, ZNF554, ACER3, ICE1, KIAA0232, MMP17, DAGLA, EXOSC2, SLC43A2, TCF7L2, IL10RA, MYL11, NRTN, ZNF26, PDPK1, SERTM2, DYTN, FAM227A, DNAH11, LYRM4, TMOD2, PTAFR, SNRK, TAB2, NBR1, IFT81, ABHD17C, SFT2D2, EPHB3, SLC22A4, AIDA, IRX3, MATCAP2, ATG3, SDCBP, STX3, TMEM170B, ZFP64, ADAR, CPNE3, S100A6, CEACAM4, NEK10, TTC8, NHLRC4, DOC2A, TMCC3, CAPZA2, PNPLA8, NAB2, PRKCB, ZNF529, PRRT1, IPCEF1, SYK, GIMAP1, CYRIB, KIF5B, ADAMTSL4, ADGRA2, ADGRE3, SLC33A2, HIPK3, ARHGAP19, RAB43, KIF16B, AARSD1, CD1A, MRPS30, AAMDC, NAIP, KLHL2, STARD8, NPL, NTN5, RHOBTB1, HAVCR2, HDAC4, BBS7, FAM222A, CCNYL1, CEL, FOXN2, ZNF853, FKBP15, BLTP3B, PPT2, HPSE, KHDRBS3, NAAA, LY86, ZC3H7A, ING5, TCTN2, GAS2L2, BRD3OS, MAST3, IRF8, OR51B4, TNFSF13B, RNF34, S100A9, ZNF345, FAHD2A, PDCD5, NOTCH2, ZNF586, TAP1, USP8, FYB1, CLEC10A, TMEM266, SLC9A9, STAG2, BCL3, PPP2R3C, IFI16, RC3H1, SPECC1, SERPINB6, HIP1R, TGIF2, POLR2B, LRRC75A, LOXL3, POU2F2, RPL36A, TMEM120B, ZBTB47, S1PR3, HERPUD1, CD46, TICAM2, RTKN, BCL2A1, IQCC, SMCR8, SIPA1L2, PTK2B, WDR47, STOML3, FRAT1, LAGE3, RBFA, NSF, HLA-DMB, RIN2, SLC37A2, RHOT1, DRICH1, WDR11, FAR2, AUTS2, MYO5A, GRN, NADK, PTGS2, CXCL10, ZNRF1, PAOX, PRSS27, IFT38, LRIG1, TRUB2, PIP4P2, PCYT1A, ADAM10, PSMG4, OASL, ANKRD7, LSM7, HLA-DPB1, RUBCN, HLA-F, EGR2, GIMAP4, CUL3, VSIG10L, BSDC1, ALG1L2, SLC7A9, TOGARAM1, ADAM11, DOCK10, SGSH, RCOR1, MRPL46, SPTLC2, RNF19B, WARS1, IPO8, IRF1, SIRPD, ACSS2, C16orf46, MAPK14, ATAT1, CLEC4A, GPHN, EGFL8, SIDT2, FFAR2, UNC93B1, YWHAH, SNX8, LONRF3
